Paper: PMC4806452
Source: Rummagene, which extracts columns of genes from supplementary tables. Genes are given as human symbols even where the study used another organism, and not in the table's order.

Column: 13072_2016_60_MOESM7_ESM.xlsx-Supplementary_Table_4-Unnamed_5
Genes (26): DHX16, MAD1L1, OR2L13, GPC5, ZNF311, SFT2D3, RPTOR, NEK11, B3GALT4, IGFBP3, PIK3CD, TRIP12, HOXA4, TRIM31, FMN1, INPP5D, TTN, DUSP22, ENTPD1, GABBR1, CREB5, C1orf35, RTKN, FAM133A, FRMD4A, ANKMY1

Column: 13072_2016_60_MOESM8_ESM.xlsx-Supplementary_Table_5-Unnamed_5
Genes (272): HLA-G, SMPDL3A, TMEM163, PTK7, BNC1, ARHGAP8, LTB4R2, GLRB, ZNF610, SPATC1L, AGAP3, PRKCZ, SFXN5, CCDC116, DOC2B, AGBL4, SRPX, PRXL2A, MRAS, LRRC8E, BMP7, EYA4, PHLDA2, KDM2A, ADAMTS16, PAX6, LHX1, BCL11B, LPAR3, LIME1, MKX, PITX2, LTB4R, HHEX, KLB, CROCC, FCMR, MAN2A1, FRMD4A, ZDHHC24, MACROH2A1, DAXX, PLPP2, PLEKHH2, PTPRO, SASH1, ALX4, GNMT, ATP10A, RPH3AL, S1PR5, TTLL6, NEK2, SLC34A2, SHMT1, FLNA, PIRT, CSPP1, CDHR1, GLB1L2, SLC35F3, TBXT, CELF2, CHST1, ADRA2C, ABCC3, SNAP91, TXNRD1, IGFBP7, PRKAR1B, PHYHIPL, XKR9, GCM2, ZNF585A, STEAP4, CLDN7, PEX5, UCP1, GSC, CELF4, EBF3, OSBPL1A, NFYC, H3C6, NEUROG1, OPRL1, TSPAN19, HOXC4, ABCB9, ARHGAP24, GATA5, TRANK1, FADD, CELF3, SGK3, MBTPS1, SCGB3A1, MAD1L1, GSDME, DRD4, P3H2, LIN7A, RSPO1, THSD7A, ACVR1C, EHD1, ADAMTS14, ANK3, GALNT16, POU3F3, OTP, EML1, NKX3-2, RBM24, ERICH6B, CRYZ, HOXA4, TP73, SLC8A3, DNAJA4, ANK1, NFATC2, MTCL3, THSD1, ANKMY1, MEGF10, ZNF860, ALPK3, SYT15, FAM167B, PCDHA7, GABRG3, FHL2, AMER3, CLEC2L, POU4F1, OSER1, GATA3, ACTC1, DIP2C, SEZ6L2, DDAH2, SV2C, AIPL1, SMARCA1, GABARAPL1, PIK3CD, TSBP1, HS3ST6, FAXDC2, ATXN7L1, NID1, RAPGEFL1, ZIC4, ZNF790, C2CD4D, DKK4, MFSD2B, SLC43A1, GLT8D2, ZNF311, KRT8, PCDHGA4, LRP5, SIT1, NTM, WIF1, ACTN2, SLC10A4, HRH2, RIN1, SLC6A20, ZNF608, FGF12, PRAG1, AK5, PRR15L, NFIA, CYP2S1, DNM3, SLC16A12, CORO1A, BLOC1S1, MAP4K4, DNAJC6, FSTL4, C1orf35, TNXB, GALR1, EDNRB, FOXE3, SLCO5A1, TBX18, TCL1A, KRT222, CCK, TYW3, LRRC27, SPRY1, SALL3, ADGRV1, CDCP1, PMP22, GABRA5, TMEM91, PDE1B, TMEM171, RBP7, LMF1, AMPD3, KLF14, MAL2, PTPRT, CCDC112, DBNDD2, BEND4, PRKAA2, HTR1A, GOLT1A, RTKN, SH3GL3, SLC16A10, FOXP1, IRX4, FAM169A, CDO1, HSPA1A, GALNT11, KNDC1, MUS81, RUNX2, FAIM, C6orf141, ZFHX4, SYNJ2, LDB1, BTNL2, ZNF69, ROBO3, KRAS, CFAP206, IRS2, ADGRE3, DDX25, EFEMP2, ZNF14, MAGI1, ZDHHC14, GSG1L, LRATD2, PKIB, RARB, SAMD12, SHROOM3, XKR4, TCAF1, MNX1, SYN3, SGK1, NKAIN3, HSPA2, SLC12A7, HOXB7, KCNK10, SNX9, ENOSF1, ISL1, HAS3, CLSTN1, PQBP1, ILDR2, PLD6
